Paper: PMC11802990
Gene lists read by software from the paper's tables and supplementary files (Rummagene). Names were converted to human gene symbols, whatever the organism studied; row order is not kept.

Column: 12672_2025_1869_MOESM1_ESM.docx-0-Gene_Symbol
Genes (367): ABHD2, ABHD4, ABL1, ACTG1, ADAMTSL1, ADCY10, AFP, AKT1, AKT2, AKT3, ANGPTL2, ANGPTL4, ANKRD13C, ANXA5, APOBEC3G, AR, ARHGDIA, ARHGEF7, ATF4, BAD, BAG1, BAG4, BAK1, BAX, BCAR1, BCL2, BCL2L1, BCL2L11, BCL2L15, BCL2L2, BDNF, BID, BIN1, BIRC3, BIRC5, BMF, BMP6, BNIP3, BNIP3L, BRAF, BRCA2, BRMS1, BSG, BST2, BUB1, BUB3, CALR, CASP10, CASP2, CASP3, CASP6, CASP8, CASP9, CAV1, CBL, CCAR2, CCDC178, CCN1, CCN2, CCN6, CCND1, CCR7, CD151, CD24, CD36, CD44, CD63, CDC25C, CDCP1, CDH1, CDH2, CDH3, CDK1, CDK11A, CDK11B, CDKN1A, CDKN1B, CDKN2A, CDKN3, CEACAM1, CEACAM3, CEACAM4, CEACAM5, CEACAM6, CEBPB, CEMIP, CFLAR, CHEK2, CLDN1, CLU, COL13A1, COL4A2, CPEB2, CPT1A, CRIPTO, CRYAB, CRYBA1, CSNK2A1, CSPG4, CTBP1, CTNNB1, CTNND1, CTTN, CXCL12, CXCL8, CXCR4, CYCS, DAP3, DAPK1, DAPK2, DLG1, DOCK1, DYNLL2, E2F1, EDA2R, EDAR, EDIL3, EEF1A1, EEF2K, EGF, EGFR, EIF2AK3, ELANE, ELK1, EPHA2, EPHB6, ERBB2, ETV4, EZH2, EZR, F10, F3, FADD, FAS, FASLG, FASN, FER, FGF2, FN1, FOXO3, GDF2, GLI2, GLO1, GLUD1, GRHL2, HAVCR2, HGF, HIF1A, HK2, HMCN1, HMGA1, HMOX1, HRAS, HRC, HSP90B1, HTRA1, IFI27, IGF1, IGF1R, IKBKG, IL17A, IL1RAP, IL6, ILK, INHBB, IQGAP1, IRF6, ITGA2, ITGA3, ITGA4, ITGA5, ITGA6, ITGA8, ITGAV, ITGB1, ITGB3, ITGB4, ITGB5, ITPRIP, KDM3A, KDR, KL, KLF12, KRAS, LAMA3, LAMB3, LAMC2, LATS1, LGALS1, LGALS3, LMO3, LPAR1, LRP1, LTB4R2, LTF, MAD2L1, MAP2K1, MAP3K1, MAP3K7, MAPK1, MAPK11, MAPK3, MAPK8, MAVS, MCL1, MDM2, MEGF11, MET, MGAT5, MMP11, MMP13, MMP2, MMP9, MNX1, MSLN, MTA1, MTDH, MTOR, MUC1, MYBBP1A, MYC, MYH9, MYO5A, NAT1, NFE2L2, NOTCH1, NOTCH3, NOX4, NQO1, NRAS, NTF3, NTRK1, NTRK2, NTRK3, OLFM3, PAK1, PAK2, PAK3, PAK4, PARP1, PBK, PDCD4, PDCD6IP, PDGFB, PDGFRB, PDK4, PDPK1, PHLDA2, PIK3CA, PIK3CB, PIK3CG, PIK3R1, PIK3R2, PIK3R3, PIN1, PLAT, PLAU, PLAUR, PLG, PLK1, PPARG, PPP1R13B, PPP2CA, PPP2R1A, PPP2R2A, PPP2R2D, PPP2R5A, PRDX4, PRKACA, PRKCA, PRKCI, PRKCQ, PRP4K, PTEN, PTGS2, PTHLH, PTK2, PTK2B, PTK6, PTPN1, PTPN11, PTRH2, PXN, PYCARD, RAC1, RAD9A, RAF1, RANBP9, RB1, RBL2, RELA, RHOA, RHOB, RHOC, RHOG, RIPK1, ROCK1, RPS6KB1, S100A4, SATB1, SCRIB, SDCBP, SEMA7A, SERPINA1, SERPINB1, SERPINE1, SESN1, SESN2, SESN3, SETD2, SFN, SH3GLB1, SHC1, SIK1, SIK2, SIRPA, SIRT1, SIRT3, SKP2, SLC2A1, SLC39A6, SLCO1B3, SMAD4, SMAD7, SNAI2, SOD2, SP1, SPIB, SPINK1, SRC, STAT3, STK11, TFDP1, TGFB1, THBS1, TIAM1, TIMP1, TLE1, TLE5, TLN1, TLR3, TNC, TNFRSF10B, TNFRSF12A, TNFRSF1A, TNFSF10, TP53, TP73, TPM1, TRAF2, TRIM31, TSC2, TSG101, TUBB3, TWIST1, UBE2C, VEGFA, VPS37A, VTN, XIAP, YAP1, YWHAZ, ZBTB7A, ZEB1, ZEB2, ZNF304, ZNF32

Column: 12672_2025_1869_MOESM1_ESM.docx-1-Symbol
Genes (51): ABHD4, BIRC5, BNIP3, BUB1, CASP10, CASP8, CCR7, CDC25C, CDKN2A, CFLAR, CYCS, DYNLL2, E2F1, ETV4, EZH2, FOXO3, GLUD1, HAVCR2, HK2, HMOX1, IGF1R, ITGA4, KDM3A, LAMC2, LGALS3, NTRK1, PBK, PDCD4, PDCD6IP, PLK1, PPP2R2A, PPP2R5A, PRKCA, PTPN11, RBL2, RHOA, RHOG, RIPK1, S100A4, SERPINA1, SETD2, SH3GLB1, SIK2, SKP2, SLC2A1, SP1, TGFB1, TIMP1, TUBB3, UBE2C, ZEB2
